Paper: PMC5396466
Source: Rummagene, which extracts columns of genes from supplementary tables. Genes are given as human symbols even where the study used another organism, and not in the table's order.

Column: v1.xml-Table_4-Gene
Genes (38): ADAD2 AGBL5 ARSG BBS5 CHST3 DEFB127 EIF3I EIF3M GNAS GPR68 MIB1 MN1 MRPS21 NAE1 NEK11 NLRP8 NOX4 NPR3 P2RX6 P3H1 PAPOLG PDGFB PDZD9 PLK2 PPP1R12C PPP1R35 PRDM12 PRKG2 SDF4 SELP SFMBT1 SGCE SLC66A2 SOAT1 TIMM17A TNFRSF13C TYMP ZMYND8
